Source: Rummagene, which extracts columns of genes from supplementary tables. Genes are given as human symbols even where the study used another organism, and not in the table's order.

Genes (393): IFNAR1, VIT, HGFAC, SPTLC1, DEFA1, KCNE5, ARHGDIB, AMY1A, RGMA, WDR1, PTPRD, CFHR5, UNC5D, LONP1, DKK3, RETN, BAGE3, EMILIN3, PDIA6, ENO2, APP, THBS3, BDNF, NCAM1, SERPINC1, COLEC11, IDS, MATN2, PPIF, GFRA2, YWHAZ, NPS, CST7, MTAP, IGFBP5, VAV1, CNDP1, SCGB1C1, LRPPRC, IGFL4, PIAS4, DEFB131A, THBS1, PDGFB, C6orf89, CD44, LYSMD4, EDA, B4GALT6, CADM3, COMP, TWSG1, LRFN2, CLMP, SPHK1, SERPINA3, PABPC3, SLC30A3, FSTL1, PCDH9, METAP1, ISM1, APCS, CTSV, ALB, NTRK3, BMP6, TIMP2, EPHA2, NGFR, IL11RA, TPT1, GPNMB, NRCAM, CTLA4, MXRA7, TIMP3, MDM2, C4BPA, GNS, CDH12, ENPP5, SCGN, EPHB2, ROBO2, DNAJB11, IL9, CYCS, CST4, POFUT1, IDUA, OMD, NCR1, THBS4, NEO1, NLGN4X, CD34, HEG1, CDH3, SERPINF1, PCDHB2, CADM1, EIF4G2, CTSZ, CACNA2D3, MMP1, CFB, C2, HSP90AB1, KCNE2, IL19, SUMO3, FAM3D, PDGFA, CD163, APEX1, IGF1R, KLK7, RAD51, OIT3, TMX3, BPNT2, WFIKKN2, CYB5R3, BCAN, BPI, COX7A2L, PPIA, LEP, EPHA1, ICOSLG, IGDCC4, SIRT2, NRXN1, MMP9, FSTL4, CNTFR, FAS, SGCB, RNASE4, PAM, STMN4, CFI, ANGPT4, COL28A1, ATP5PO, PRKCI, CDON, SERPINB1, PMEL, ST8SIA6, IL6, ASAH2, CSK, CELF2, ADA2, COL15A1, CLSTN3, SPOCK2, PGLYRP2, B4GALT2, WFDC10B, EFNA5, SIGLEC14, CXCL1, PTPRS, IGFBP2, NLGN2, AMBN, PRTN3, CD58, APOE, FCRL4, TSNARE1, TNFSF11, GSN, GDNF, CLEC7A, NETO2, UBE2J2, KCNJ11, RTN4R, POSTN, CD84, VAPA, SPHK2, NOTCH3, CKM, SIAE, CSGALNACT2, DSG2, CRTAC1, MED1, ALKAL2, ADAM22, XPNPEP1, FCGR3B, MXRA8, CTF1, SPOCK3, CDH5, TMX2, ASPRV1, PRDX4, BCAM, MMP12, CCL5, CLEC1B, FOLH1, AOC2, KIR2DL4, PGAM1, SERPINA4, CLIC1, S100A12, APOA1, SLITRK4, GALNT16, PTPN6, CFH, PLA2G12B, C9, C1QTNF1, UBXN4, PPBP, STAT3, KITLG, CD109, GRPEL1, C1orf56, GP6, RHOA, MTFR1, ERLEC1, GPHB5, CAMP, MATN4, TMEM132B, LRRC4C, SORCS2, G3BP2, ISLR2, AKT2, PRELP, SERPINE2, A2M, CXCL14, IGFLR1, LILRA3, F10, SMAD2, DEFB110, DSG1, FCN1, EPS15L1, EPHA10, LOC102724197, DNER, STAT1, CNTN4, PLA2R1, SPON2, LRP1, FGL1, MANF, IL17F, FAP, PLA2G2A, BCL2A1, COX8A, LAMA4, CCL1, APLP1, ROR1, CEND1, ACTN1, NPTN, CA4, CXCL9, PENK, IRF1, CPQ, AFM, COLEC12, GRB2, BMPR1A, SCARF2, FBP2, RTN4, PTH, RAC3, MRC2, MICA, ABCC6, DUSP3, TNFSF12, EHMT2, CCDC126, PCYOX1, KLKB1, HBG1, CD38, EPHA5, RAC1, DCTPP1, CTBS, APLP2, PF4, MMP2, PRKCB, LY6G6C, SCO1, CRKL, ANGPT1, GDF5, FGG, IGLON5, CNTNAP2, CXCL10, CRP, VASN, MBL2, APOB, PRKCA, MDK, CHEK1, GZMK, TNFRSF1B, TNFRSF25, MFGE8, ISM2, CNTN1, NDST1, SERPIND1, C1QBP, BTD, NLGN1, ALDOC, WARS1, HAMP, BOC, SHH, HP, EIF2B1, BTK, TYMS, UGT2A1, ITIH2, GRN, FUT9, CSMD1, OSM, SERPINA1, WIF1, C1S, B3GNT8, GNPTG, CCL8, LTA4H, SPR, CD164L2, ASPN, CCL22, NOTCH1, C1orf162, C3, EIF4H, CAMK2A, TNXB, PCSK9, PLEK, C5, ITIH1, C1QTNF3, ATP1B2, CBLN4, HIBADH, IL1RAP, H6PD, MYBPC1, PDGFD, EVA1C, IL36R, EFNA3, CSF2, B2M, LARGE1, TNFRSF1A, LYN, GAPDH, LILRB5, F3, CD36
Column: ppat.1006687.s008.xlsx-Table_S4-Unnamed_4
Caption: **S4 Table**  List of proteins with significant splines.(XLSX)  Click here for additional data file

Genes (264): MAFF, NEIL2, ATP6AP1, ZNF26, S100A12, BANP, MUS81, UCP2, CIRSR, HMCES, TRAF5, SOCS3, P4HA2, IGFBP2, GDAP1, BABAM2, HK2, ZNF565, GKAP1, AIM2, GHDC, YPEL2, MMP7, MTFP1, CTSL, TNFRSF12A, SPPL3, CEP44, CDC20, PTPN7, MYBL1, E2F2, SLC2A1, KIF2C, CNN2, ENTR1, PUS7, MANSC1, S100A9, NMT2, CCR2, P4HA1, ZNF382, IRF8, ESM1, CYSLTR1, MYB, MCCC2, SCAMP2, ELK1, SMPD1, EGLN1, MRGBP, PDK1, ABCD2, CD34, NXPH4, KCTD21, FUS, FCGR3B, DUSP3, NFIL3, MCAT, MMP9, RNF43, SLC16A3, CAMK2G, RORC, SLC2A3, CTDSP2, DMKN, PSMF1, BSCL2, CCDC73, ZNF654, ZNF12, TSPAN9, APBB2, ALG3, GZMK, GBA1, C17orf67, FAM216A, PARVB, LONRF1, F11R, AKAP10, ZNF530, TUBGCP5, SLF1, ANTXR2, DTNBP1, SP140, TMEM171, CD3E, FBLN2, CXorf38, IVNS1ABP, RAI2, FCN1, PHLDA3, NXPE3, HBA1, TPI1, LARGE2, ATP6V0A1, CCNA2, PRSS35, S1PR1, SPRY1, RSAD1, FCRL2, MBTPS2, IL12A, ANKRD37, MCPH1, STAMBPL1, PIM1, RAC2, VEGFA, SLC4A10, MMP2, CCSAP, ISG20L2, LAPTM5, PPBP, TUBB4A, S100A8, RAD18, CD1C, CHRM3, BNIP3L, ACP2, GREM2, AGTPBP1, BIRC5, ABLIM1, SH3BGRL3, CEP19, SIAH3, CHST14, CIART, ZNF606, UHRF2, STK3, AHCYL1, RRP8, ADGRG3, PPT2, NPTX2, CD40LG, ACTB, DYM, TPD52L1, TMEM248, HBB, ADAM17, MXI1, ANKH, ZNF395, TNFSF13, MAP6D1, MME, TCEANC, C1orf162, IL17F, GSAP, STK32C, ARF3, TLCD3A, HAUS7, FEM1C, UCKL1, NARF, FLI1, TAX1BP1, ZNF525, PPP1R11, CDKN1C, ZNF585A, CSF2, VDR, ING2, CLK1, FEZ1, SETD7, CLIP4, AURKB, ATP6V1E2, ZNF83, BNIP3, CD109, ING1, ZNF615, NRGN, SLC4A7, GLMP, IRF1, CPT1C, ACTR1B, LARP1B, TEX261, LDLRAD4, SARDH, PRR7, RNASE2, H2AZ2, FXYD5, CNR2, SPARC, APOBEC3B, RTN3, USP15, TUBB, RIMKLA, CDC50B, RRM2, ZNF415, CEP55, ZNF28, FZD3, ADGRG6, CCNB2, PFKFB4, ZNF266, PF4, VIM, TCTA, CTNS, FGF9, VLDLR, BUD13, SLC35A4, PARP8, HPGD, CAVIN2, ZCCHC7, UIMC1, UGCG, UBE2C, KIF22, NKD1, UBXN4, CPT2, IL23R, ARK2N, PRPF31, CSF3R, H2BC5, SIRPG, GAL3ST4, INHBA, HUS1B, WDR70, FBLN7, APEX2, HBA2, KIF18A, MLEC, ZNF274, DDIT4, CD72, ZNF383, AK4
Column: ppat.1006687.s010.xlsx-Table_S6-Unnamed_3
Caption: **S6 Table**  Genes regulated in ACS signature of risk positive progressors vs ACS signature of risk negative controls in sorted T cells.T cells that were unstimulated or stimulated with Ag85A/B and ESAT-6/CFP-10 peptide pools were pooled in this analysis.(XLSX)  Click here for additional data file

Genes (79): FCGR1A, GTF2H4, HSPA8, ANKRD18A, CALHM6, ADGRV1, PPFIBP1, DMTF1, POLR2H, NCF1, PYCARD, SLC37A2, RNF121, MTURN, TEPSIN, DARS2, HAS1, ABHD17A, S100A2, SETDB2, GNG12, NCEH1, CACYBP, REXO2, EIF5B, APOBEC3B, PMEL, PTPRO, CST6, SS18L1, RABEPK, ARHGEF9, TMEM144, SLC7A6, SRRD, LGALS3BP, TSPO, LENG8, ATPSCKMT, ACP5, TMEM14C, ZNF770, SUPT3H, CD93, APOBEC3A, PRPF31, P2RY10, NDUFS6, CCDC14, PDS5B, SUN1, VAMP5, SRCAP, NCBP2, PCSK5, SGCB, SENP8, RAB38, NHP2, SAMD4A, SRSF6, FGGY, CEP85, SIRPD, KATNBL1, GPX3, CCDC18, MTO1, GALNT11, UTP20, TIMM21, SLC20A1, SCAF8, SERPING1, TNNT1, CRYAB, RFX3, DNAJA4, RRM2B
Column: ppat.1006687.s012.xlsx-Table_S8-Unnamed_3
Caption: **S8 Table**  Genes regulated in ACS signature of risk positive progressors vs ACS signature of risk negative controls in unstimulated and Mtb (H37Rv) stimulated monocytes.(XLSX)  Click here for additional data file

Paper: PMC5689825
